Gene lists read by software from the paper's tables and supplementary files (Rummagene). Names were converted to human gene symbols, whatever the organism studied; row order is not kept.

Genes (55): A1BG A2M AFM AHSG APOA1 APOA2 APOB APOC1 APOC2 APOH AZGP1 BLVRB C3 C4BPA C5 C6 C7 C8B CD5L CDH5 CEP290 CFP COLEC11 CPN2 CTSD DST DYNC1H1 ERBIN FGA GPKOW HBB HPX HRG KNG1 LRG1 LUM MED30 ORM1 PCDH20 PIPOX PRDX2 PROS1 RBP4 SERPINA1 SERPINA4 SERPINA6 SERPINA7 SERPIND1 SERPING1 SMC3 TF THBS1 TTR VCL VWF
Column: ijms-24-04164.nxml--Gene
Caption: (p < 0.05) altered in the samples from either B/N, M/N or M/B comparisons (**Table 2**)  Significant serum proteins identified in normal, benign and malignant samplesDSTAPOBHBBTFRBP4PROS1A2MCDH5VWFSERPING1C4BPAVCLC7CTSDC6C3PRDX2APOC1APOC2GPKOWCFPC5COLEC11SERPIND1ORM1A1BGC8BAPOA1CPN2LRG1AFMBLVRBHPXSERPINA6LUMFGAKNG1ERBINDYNC1H1SERPINA4CD5LPIPOXCEP290THBS1MED30AZGP1AHSGSERPINA7SERPINA1APOA2PCDH20HRGTTRSMC3APOH

Paper: PMC9966955
